Paper: PMC3234240
Source: Rummagene, which extracts columns of genes from supplementary tables. Genes are given as human symbols even where the study used another organism, and not in the table's order.

Column: pone.0027811.pdf-1-IPA
Genes (15): ACTG2, ALDH2, ATP5IF1, CISD1, CKMT2, COX7A1, COXFA4, MYH6, NDUFV3, SLC25A11, SLC25A20, SLC25A4, SUCLG1, TOMM20, UQCR10

Column: pone.0027811.pdf-3-IPA
Genes (7): ACSL1, CYC1, DES, GATD3, OXCT1, PDHA1, VIM
